Paper: PMC11968088
Source: Rummagene, which extracts columns of genes from supplementary tables. Genes are given as human symbols even where the study used another organism, and not in the table's order.

Column: v1.xml-Table_1-Protein
Genes (18): ARG1 B2M CD14 CD163 CD27 CD4 CD40 CD68 CD80 CD8A CEACAM8 CTLA4 FOXP3 IDO1 IL7R LAG3 TNFRSF18 VSIR
